Paper: PMC6933710
Source: Rummagene, which extracts columns of genes from supplementary tables. Genes are given as human symbols even where the study used another organism, and not in the table's order.

Column: 12610_2019_Article_97.nxml--Gene_ID
Caption: found to bind TINCR were upregulated in HIR and downregulated after GnRHa treatment (Table **4**)  Seven epigenetic modifiers that bind TINCRSETD7ARID4BARID5BKDM6ACHD6MBD2BPTF
Genes (7): CHD6, ARID4B, BPTF, SETD7, ARID5B, MBD2, KDM6A
